Paper: PMC7549375
Source: Rummagene, which extracts columns of genes from supplementary tables. Genes are given as human symbols even where the study used another organism, and not in the table's order.

Column: ncrna-06-00037.nxml--Target_s_in_MMBD
Genes (5): BMP4 HOXC10 SMAD5 TNFRSF11B SMAD3
